Paper: PMC3751920
Gene lists read by software from the paper's tables and supplementary files (Rummagene). Names were converted to human gene symbols, whatever the organism studied; row order is not kept.

Column: 1471-2490-13-37.nxml--Gene
Caption: Based on our analysis of a pooled sample of **1**  Methylation indices (β) for CpG sites with significant methylation changes (P < 0.05)IGF2IGF2ASINSKCNQ1KCNQ1DNKLF14MEG3MESTNAP1L5NNATPEG10TP73WT1ZIM2
Genes (12): ATP10A, CDKN1C, DIRAS3, DLK1, DLX5, GNAS, PLAGL1, PPP1R9A, SLC22A3, SLC67A1, SNRPN, TP73

Column: 1471-2490-13-37.nxml--Gene_1
Genes (11): IGF2, INS, KCNQ1, KLF14, MEST, NAP1L5, NNAT, PEG10, TP73, WT1, ZIM2
